Paper: PMC11285871 (part 2 of 2)
Source: Rummagene, which extracts columns of genes from supplementary tables. Genes are given as human symbols even where the study used another organism, and not in the table's order.

Column: PRO-33-e5128-s007.xlsx-String_enrichment_RCTM-matching_proteins_in_your_input_labels
Genes (22): AHCY CFP COL1A1 DDX5 EEF1A2 EIF3D FBL FUCA2 GNS HEXB HS3ST1 ITGA3 ITGB4 LUM PLOD1 PSMA4 RBM22 RPL19 SEC61B SUPT16H TGFB1 TIMP1

Column: PRO-33-e5128-s007.xlsx-String_enrichment_RCTM-Unnamed_9
Genes (25): AIMP2 B3GNT2 BMP4 CD74 COMP CSNK2A1 EIF3E EIF5 GPC1 HEXB HS6ST1 ITGB4 NOTCH2 NUP85 PLOD1 PSMC4 RPL19 RPS12 SF3A1 SLC2A3 SPARC TGFB1 TIMP2 TMEM132A XYLT2

Column: PRO-33-e5128-s007.xlsx-String_enrichment_RCTM-Unnamed_10
Genes (25): AGO2 ASNS COL1A1 EEF1A2 EIF3E GNA11 HEXB ITGAV ITGB4 LAMB1 LRP1 LUM MMP14 NAGLU NDST1 PHF5A PLOD3 PSMC4 PSMD5 RCN1 RPL19 RPS12 RPS16 TRIM28 UBA2

Column: PRO-33-e5128-s007.xlsx-String_enrichment_RCTM-Unnamed_11
Genes (26): B4GALT5 BYSL COL18A1 COL1A1 DLD EIF3E FTH1 GLG1 GPC1 GRSF1 HEXA IDUA ITGAV LGALS1 LTBP2 PAPOLA PPP2CB PSMD5 PSMD8 RPA1 RPL19 RPL35 RPS12 RPS16 TIMP1 TRIM28

Column: PRO-33-e5128-s007.xlsx-String_enrichment_RCTM-Unnamed_12
Genes (31): AIMP2 B3GNT2 B4GALT1 CSPG4 CTSV GNS HS3ST3B1 HS6ST1 HSP90B1 ICAM1 ITGA5 ITGB5 LAMC1 LUM NUP54 P3H1 PABPN1 POLR2I PSMD5 PSMD8 RARS1 RBX1 RPA1 RPL35 RPL8 RPS12 RPS16 SPARC TGFB1 TIMP1 VCL

Column: PRO-33-e5128-s007.xlsx-String_enrichment_RCTM-Unnamed_13
Genes (32): B4GALT4 COLGALT1 COMP CSTF1 EIF2S3 EIF3G FURIN GLB1 HEXA HMOX1 HS6ST1 HSPH1 ITGAV ITGB5 LAMB1 LAMC1 LTBP3 MIF NDST1 NUP54 PML PSMA3 PSMD8 RPL35 RPL8 RPS11 RPS16 SDC4 SEC61B SMG6 SUPT4H1 TNC

Column: PRO-33-e5128-s007.xlsx-String_enrichment_RCTM-Unnamed_14
Genes (31): BMP4 CALR CDKN1B EIF2S3 EIF3G EIF4A3 GPC1 HEXB HSPG2 ITGAV LAMB1 LAMC2 LTBP3 LTBP4 LUM MAPK1 MGAT2 P4HA1 PML PQBP1 PSMA3 PSME2 RPL19 RPL35 RPL37 RPL8 RPS11 RPS16 SRP14 ST3GAL4 TP53

Column: PRO-33-e5128-s007.xlsx-String_enrichment_RCTM-Unnamed_15
Genes (30): B4GALT5 C3 CNOT2 CSPG4 EIF2S1 EIF3G EIF3J EXOSC7 EXT1 FBN1 GSTZ1 GUSB HNRNPL HSP90AA1 ITGA5 LAMC2 LTBP4 NDST1 PLOD3 PSMD7 PSME2 RANBP2 RPL37 RPS11 RPS12 RPS3 SCLY TIMP1 TNC TP53

Column: PRO-33-e5128-s007.xlsx-String_enrichment_RCTM-Unnamed_16
Genes (30): AGRN APEH B4GALT1 COL1A1 CSK EIF2S1 FBLN1 FBN1 FTL GLB1 GPC1 ITGB5 LAMC1 LUM MAPK14 MPI NPM1 PLOD2 POLR2I PSMA2 PSMD7 PSME2 RARS1 RPL35 RPL37 RPL8 RPS11 RPS23 RPS3 SAE1

Column: PRO-33-e5128-s007.xlsx-String_enrichment_RCTM-Unnamed_17
Genes (30): ADAMTSL2 AHCY APLP2 APP B4GALT1 B4GALT4 COLEC12 CSPG4 DDX5 EIF3J EXT2 FBLN1 ITGA2 MSH2 PAPSS1 PLAT PPIB PSMA2 RAD21 RANBP2 RPL19 RPL35 RPL37 RPS11 RPS23 RPS3 RPS9 SPARC TGFB2 UPF3B

Column: PRO-33-e5128-s007.xlsx-String_enrichment_RCTM-Unnamed_18
Genes (30): COL6A2 COX6B1 DMD EIF3J EXT2 GFPT1 HYOU1 IDS ITGB5 LUM MFAP2 NPM1 NUP93 P3H1 PFN1 PPP2CB PRPF19 PSMD7 RPL13 RPL37 RPL8 RPS12 RPS16 RPS23 RPS3 RPS9 SKP1 ST3GAL4 TGFB2 TNC

Column: PRO-33-e5128-s007.xlsx-String_enrichment_RCTM-Unnamed_19
Genes (30): CAP2 COL11A1 CTSD EEF2 EFEMP1 EIF2S3 EIF4H FBN1 GNB4 HEXA HS3ST3B1 ITGA2 MFAP2 P4HB PAPSS1 PGM1 PIN1 PRSS23 PYCR3 RAD21 RPL13 RPL15 RPL8 RPS16 RPS23 RPS3 RPS9 SMC1A SRSF9 TGFB1

Column: PRO-33-e5128-s007.xlsx-String_enrichment_RCTM-Unnamed_20
Genes (29): APP BMP4 CLTA COL18A1 COL5A1 COL6A2 CTSL EEF2 EIF3G EIF4H GUSB ITGB1 LOXL2 MAN1B1 NUP43 NUP93 OGDH PFN1 PSMB7 RPL15 RPL38 RPS11 RPS12 RPS23 RPS9 SDC4 SNRPA SRP9 YWHAH

Column: PRO-33-e5128-s007.xlsx-String_enrichment_RCTM-Unnamed_21
Genes (28): AIMP2 B3GNT2 CAPNS1 COL1A1 COL6A1 CTSB EFEMP1 EIF2S1 FSTL1 GNG11 HSPG2 LTBP1 NUP50 NUP85 PFN2 PTPRS RPL13 RPL15 RPL35 RPL37 RPL38 RPL4 RPS11 RPS9 RRM2B SDC4 SMC1A SYMPK

Column: PRO-33-e5128-s007.xlsx-String_enrichment_RCTM-Unnamed_22
Genes (28): CD47 CHST11 COL18A1 COL6A1 COLGALT1 EIF2B5 EXT1 HSPG2 IGFBP7 ITGB1 KGD4 MAPK14 NUP43 PABPC1 PMPCB PSMA2 PSMC1 RPA1 RPL13 RPL15 RPL37 RPL38 RPL4 RPS3 SNRPB2 SYMPK UBE2I VASP

Column: PRO-33-e5128-s007.xlsx-String_enrichment_RCTM-Unnamed_23
Genes (29): ADAM19 AGRN CASK COL5A1 COL6A1 COX5B EIF4A1 GLB1 HNMT LSM8 LTBP1 MELTF NARS1 NEDD8 NEU1 NUP214 NUP50 PSMA6 RPL15 RPL19 RPL37 RPL38 RPL4 RPS15A RPS16 RPS3 SNRPB2 SPARC TGFB2

Column: PRO-33-e5128-s007.xlsx-String_enrichment_RCTM-Unnamed_24
Genes (29): AGRN COL5A1 CTSS DNMT1 EEF1A1 EIF2S3 EIF5B EXT1 EXT2 FURIN GNB4 HSP90B1 HSPG2 LAMC1 LRPPRC LSM7 LSM8 NCBP2 PSMB7 PSMD11 RPL35 RPL38 RPL4 RPS12 RPS15A RPS23 RPS3 RPS7 UBE2I

Column: PRO-33-e5128-s007.xlsx-String_enrichment_RCTM-Unnamed_25
Genes (30): AARS1 AGRN ATP6V1E1 COL11A1 CSPG4 EEF1G EIF4A1 EIF5B ELOB GALT HSPG2 IGFBP6 ITGAV LAMB3 LSM7 NUP214 PABPC1 PPIL4 PSMB1 RARS1 RPL35 RPL4 RPL7 RPP25 RPS7 RPS9 SCG2 SRP68 TFPI TOP1

Column: PRO-33-e5128-s007.xlsx-String_enrichment_RCTM-Unnamed_26
Genes (26): ACTN1 AGRN COL5A1 DNMT1 EEF1A1 EIF2S1 EIF3J EIF4A1 ELOB FAM20C IDS IGF1 ITGB1 LTBP2 NUCLEOLIN PPIL4 PRDX1 PSMC1 RPL13 RPL7 RPS15A RPS21 RPS23 SMC3 SNRPA1 SRGN

Column: PRO-33-e5128-s007.xlsx-String_enrichment_RCTM-Unnamed_27
Genes (27): B4GALT1 ELL FBN1 GOT2 HS3ST3B1 IREB2 ITGA6 ITGB1 LOXL2 PARP1 PLCG1 PPP2R1A PSMA6 RPL13 RPL15 RPL3 RPL8 RPS15A RPS21 RPS23 RPS7 RPS9 SCG2 SNRPA1 SRSF1 TIMP2 TOP1

Column: PRO-33-e5128-s007.xlsx-String_enrichment_RCTM-Unnamed_28
Genes (28): ADAMTSL1 B4GALT5 CSF1 F2 ITGA6 LAMB3 MATN3 P4HA1 PPP2R2A PSMB7 PSMD11 PSMD3 RPL13 RPL15 RPL27A RPL3 RPL38 RPL7 RPL8 RPS16 RPS7 RPS9 SMC3 SRSF1 TPR TUBA4A WBP11 YWHAE

Column: PRO-33-e5128-s007.xlsx-String_enrichment_RCTM-Unnamed_29
Genes (29): CASP6 CD151 CETN2 DAG1 DDR1 EIF4A3 EIF4H EXT2 FAM20C GNG11 LAMC2 NCBP2 P4HB PARP1 PPWD1 PSMB1 RIPK1 RPL13 RPL15 RPL27A RPL38 RPL4 RPL7 RPS17 RPS21 SCLY SDC4 SRP72 WBP11

Column: PRO-33-e5128-s007.xlsx-String_enrichment_RCTM-Unnamed_30
Genes (27): CDK2 DAG1 ELOB FBN1 GAS6 HDAC1 HSPG2 ICAM1 ITGA6 NCAM1 PABPC1 PPWD1 PSMB6 PSMC1 RAP1B RIDA RPL15 RPL3 RPL38 RPL4 RPS17 RPS21 RPS3A RPS7 SNW1 SRP14 TPR

Column: PRO-33-e5128-s007.xlsx-String_enrichment_RCTM-Unnamed_31
Genes (24): CETN2 CSF1 DNAJC8 DOCK7 EXT1 GALK1 HNRNPK MBTPS1 PML PSMA6 PSMB7 RPL27A RPL3 RPL38 RPL4 RPL7 RPL8 RPS11 RPS15A RPS3A RPSA SERPINH1 SNW1 TNC

Column: PRO-33-e5128-s007.xlsx-String_enrichment_RCTM-Unnamed_32
Genes (26): AGRN CCAR1 CLASP1 CTSV DNAJC8 EIF2B5 EIF4A2 GALE HDAC1 ITGAV ITIH2 KARS1 LUM P4HB PCNA RPL22L1 RPL27A RPL35 RPL37 RPL4 RPS15A RPS17 RPS21 RPSA SLC7A5 TP53

Column: PRO-33-e5128-s007.xlsx-String_enrichment_RCTM-Unnamed_33
Genes (24): B4GALT1 EIF4A2 EIF4A3 GPC1 HNRNPK KYAT3 NUP54 PABPC1 PAPPA PLOD2 PSMD11 QSOX1 RPL22 RPL22L1 RPL3 RPL37 RPS17 RPS3A RPS7 SLC7A5 SPON2 TNFRSF10B TP53BP1 UPF3B

Column: PRO-33-e5128-s007.xlsx-String_enrichment_RCTM-Unnamed_34
Genes (23): APP CEMIP CKAP4 ETF1 GAS6 LGALS3BP MTA2 PCNA PSMC1 PSMD3 RAB11A RAE1 RPL12 RPL22 RPL27A RPL7 RPS15A RPS3 RPS3A RPS7 RPSA THOC3 TXNL4A

Column: PRO-33-e5128-s007.xlsx-String_enrichment_RCTM-Unnamed_35
Genes (24): CCAR1 DDX17 EIF4A2 ETF1 EXT2 FARSB IGFBP3 ITGA5 MAPK3 MBTPS1 NRP1 POLR2J PRCC PSMA6 PSMB1 PSMB4 RPL12 RPL22L1 RPL5 RPL7 RPS17 RPS21 RPSA TP53BP1

Column: PRO-33-e5128-s007.xlsx-String_enrichment_RCTM-Unnamed_36
Genes (24): AP2S1 B4GALT4 BAX CAPZA1 EIF4A3 EIF5B ITIH2 MSLN NCSTN PRKAR2A PSME3 RAE1 RANGAP1 RPL12 RPL22 RPL22L1 RPL3 RPL5 RPL7A RPS21 RPS3A RPS7 SLC7A5 UPF3B

Column: PRO-33-e5128-s007.xlsx-String_enrichment_RCTM-Unnamed_37
Genes (25): CAPN2 DDX17 EHD2 EIF3B EIF4A1 EIF4A3 GOLM1 HNRNPU NPM1 PSMD11 PSMD3 QSOX1 RPL12 RPL22 RPL27A RPL3 RPL5 RPL7 RPL7A RPS23 RPS4X RPSA ST3GAL4 TOP2A TXNL4A

Column: PRO-33-e5128-s007.xlsx-String_enrichment_RCTM-Unnamed_38
Genes (24): ADD1 APEH APLP2 CHST12 CKAP4 DDX21 EIF4EBP1 ITGB5 KTN1 PARK7 POLR2J PRCC PRDX2 PSMB6 RANGAP1 RPL10A RPL12 RPL22L1 RPL27A RPL5 RPL7A RPS17 RPS4X RPS9

Column: PRO-33-e5128-s007.xlsx-String_enrichment_RCTM-Unnamed_39
Genes (24): CST3 GPC1 IGFBP3 ITGA2 NUDT21 POLR2G PRKAR2A PSMB1 RPL10A RPL11 RPL12 RPL13 RPL22 RPL5 RPL7A RPS11 RPS17 RPS21 RPS23 RPS3A RPS4X TOP2A UPF3B XRCC4

Column: PRO-33-e5128-s007.xlsx-String_enrichment_RCTM-Unnamed_40
Genes (24): ETF1 F13A1 HNRNPU LTV1 MATN3 MRPL58 MSLN NUP153 PARK7 PPIB RPL10A RPL11 RPL15 RPL3 RPL37 RPL7A RPL8 RPS3A RPS4X RPS6 RPSA SRI SRRM2 YWHAG

Column: PRO-33-e5128-s007.xlsx-String_enrichment_RCTM-Unnamed_41
Genes (25): AFG3L2 COL6A2 CYCS EIF3I GOLM1 HNRNPC PDIA6 POLR2G PRKAR2A PSMD1 PSMD3 RANBP2 RPL10A RPL11 RPL12 RPL13A RPL22L1 RPL27A RPL5 RPS4X RPS6 RPS9 RPSA UPF3B XRCC4

Column: PRO-33-e5128-s007.xlsx-String_enrichment_RCTM-Unnamed_42
Genes (25): IL6 KTN1 LSM3 LTBP3 NCBP1 NUP153 PAK1 PAPSS1 POLR2J PRMT5 RPL10A RPL11 RPL13A RPL22 RPL22L1 RPL24 RPL38 RPL5 RPL7A RPS17 RPS4X SAFB SLC39A6 SRI SRP9

Column: PRO-33-e5128-s007.xlsx-String_enrichment_RCTM-Unnamed_43
Genes (24): CST3 EIF3B EXOSC2 HNRNPC MMP14 NPC1 NUDT21 NUP62 PCBP1 PPP2R1A PSMB6 PSMD2 RPL10A RPL11 RPL12 RPL22 RPL24 RPL34 RPL7A RPS3 RPS3A RPS6 TF TIMP3

Column: PRO-33-e5128-s007.xlsx-String_enrichment_RCTM-Unnamed_44
Genes (24): ADAM17 CDK2 EIF3B IKBKG MATN3 MRE11 NUCB1 PSMB4 PSMB6 PSMC5 RPL11 RPL12 RPL13 RPL13A RPL34 RPL5 RPS11 RPS29 RPS4X RPS6 RPSA SAFB SF3B3 SRRM2

Column: PRO-33-e5128-s007.xlsx-String_enrichment_RCTM-Unnamed_45
Genes (23): ATP6V1A CTH EEF2 EIF1AX ENOPH1 LTBP1 NELFB NUP62 PDIA6 PHYKPL POLR2G PPIH PSME3 RPL10A RPL12 RPL13A RPL14 RPL22L1 RPL24 RPL4 RPL5 RPS29 TP53

Column: PRO-33-e5128-s007.xlsx-String_enrichment_RCTM-Unnamed_46
Genes (22): C4A FTH1 GTF2F2 IKBKG IL6 LSM3 LTBP4 PABPC1 RPL11 RPL14 RPL15 RPL22 RPL24 RPL34 RPL37 RPL5 RPL7A RPS23 RPS6 RPS8 SOD1 U2AF2

Column: PRO-33-e5128-s007.xlsx-String_enrichment_RCTM-Unnamed_47
Genes (23): A2M ATP6V1B2 CCN1 EIF2B3 EIF3I GLUD1 NCBP1 PCBP1 RAB5A RPL13A RPL34 RPL38 RPL7A RPS14 RPS15A RPS29 RPS4X RPS8 RPS9 SART1 SFN TF XRN2

Column: PRO-33-e5128-s007.xlsx-String_enrichment_RCTM-Unnamed_48
Genes (23): ATP1B3 CALU DDX23 DIS3 EIF3B EIF3I FBN1 NCBP2 NUCB1 RPL10A RPL13 RPL14 RPL24 RPL31 RPL4 RPS14 RPS29 RPS3 RPS4X SF3B3 TNFRSF10B TP53BP2 UPF3A

Column: PRO-33-e5128-s007.xlsx-String_enrichment_RCTM-Unnamed_49
Genes (23): DOCK5 EXOSC9 HNMT LTBP1 P4HB PPIH PRKCSH PSMB4 PSMF1 RPL10A RPL11 RPL12 RPL14 RPL15 RPL31 RPL34 RPS4X RPS6 RPS8 SRP68 UBA52 USP39 USP7

Column: PRO-33-e5128-s007.xlsx-String_enrichment_RCTM-Unnamed_50
Genes (23): AP2M1 DNAJC3 ESAM FBLN1 IARS1 IGF2 PABPC1 PIP4K2C PRPF3 PSMB4 PSMD1 RPL10A RPL11 RPL13A RPL23A RPL5 RPS14 RPS29 RPS6 RPS7 RPS8 U2AF2 UBA52

Column: PRO-33-e5128-s007.xlsx-String_enrichment_RCTM-Unnamed_51
Genes (22): C4A CNOT3 CTSL EIF2S2 ETHE1 HNRNPA0 NOP56 OLA1 PRKACA PSME3 RPL11 RPL14 RPL23A RPL24 RPL31 RPL7 RPL7A RPS14 RPS15A RPS18 RPS6 SART1

Column: PRO-33-e5128-s007.xlsx-String_enrichment_RCTM-Unnamed_52
Genes (22): APP CCN1 CTSB EIF1AX EIF2S2 EIF3I FARSA GATAD2A GNB2 NOP2 NUP93 PSME3 RPL13A RPL17 RPL31 RPL34 RPL38 RPS18 RPS21 RPS8 SNRNP200 UBA52

Column: PRO-33-e5128-s007.xlsx-String_enrichment_RCTM-Unnamed_53
Genes (22): ATP1B3 CALU COL18A1 DDX23 EIF1AX PSMD1 PSMD2 RPL13A RPL17 RPL23A RPL24 RPL3 RPL9 RPS14 RPS23 RPS29 RPS4X RPS6 SF3B2 TP53RK TUFM UBA52

Column: PRO-33-e5128-s007.xlsx-String_enrichment_RCTM-Unnamed_54
Genes (24): ACO1 CD109 CKB GSPT1 HNRNPM KARS1 LARS1 PRKCSH PSMC5 PTPRS RPL10 RPL10A RPL13A RPL14 RPL23A RPL24 RPL27A RPL31 RPL34 RPL9 RPS18 RPS6 USP39 YWHAB

Column: PRO-33-e5128-s007.xlsx-String_enrichment_RCTM-Unnamed_55
Genes (23): CDK9 DMD DNAJC3 EIF4A2 ITGA5 PCBD1 PRKACA PRPF3 RPL10 RPL11 RPL13A RPL17 RPL24 RPL34 RPL4 RPL9 RPS17 RPS18 RPS24 RPS29 RPS8 SRSF7 UBA52

Column: PRO-33-e5128-s007.xlsx-String_enrichment_RCTM-Unnamed_56
Genes (24): AIMP1 COL6A1 EEF1G EIF2S2 GSPT1 HDAC1 HNRNPA0 MERTK NCBP2 PABPC1 PSMD2 RPL10 RPL14 RPL17 RPL23A RPL24 RPL32 RPL34 RPL9 RPS14 RPS24 RPS29 RPS3A RPS9

Column: PRO-33-e5128-s007.xlsx-String_enrichment_RCTM-Unnamed_57
Genes (22): ASL CD47 CSTF2T EEF1A1 EIF1AX ITGA2 PAK2 PSMC5 RPA2 RPL10 RPL14 RPL31 RPL32 RPL34 RPL37A RPL9 RPS18 RPS24 RPS29 RPS8 RPSA SNRNP200

Column: PRO-33-e5128-s007.xlsx-String_enrichment_RCTM-Unnamed_58
Genes (21): ABCF1 CRK NELFE RPL10 RPL14 RPL17 RPL22L1 RPL29 RPL32 RPL37A RPS15A RPS24 RPS29 RPS6 RPS7 RPS8 SF3B1 SF3B2 SNU13 TGFB2 UBA52

Column: PRO-33-e5128-s007.xlsx-String_enrichment_RCTM-Unnamed_59
Genes (22): DHX15 HNRNPM HTRA1 NCBP2 OS9 PIP4K2A RPL13 RPL13A RPL14 RPL22 RPL23A RPL29 RPL32 RPL35A RPL37A RPL7 RPL9 RPS14 RPS24 RPS8 SNU13 TUBA1C

Column: PRO-33-e5128-s007.xlsx-String_enrichment_RCTM-Unnamed_60
Genes (22): A2M CTSS EIF4EBP1 EIF4G1 GLUL GTF2F2 IGF1 PSMD12 PSMF1 RAD50 RPL10 RPL23 RPL24 RPL29 RPL31 RPL32 RPL35A RPL37A RPS14 RPS18 RPS8 SRSF7

Column: PRO-33-e5128-s007.xlsx-String_enrichment_RCTM-Unnamed_61
Genes (22): COL11A1 GNB2 HNRNPA1 NCBP2 P4HB PCNA PSMB10 RPL15 RPL17 RPL23 RPL29 RPL30 RPL31 RPL32 RPL34 RPL35A RPL37A RPS14 RPS24 RPS7 SRP72 UBA52

Column: PRO-33-e5128-s007.xlsx-String_enrichment_RCTM-Unnamed_62
Genes (22): COL5A1 CSTF2T ETF1 GSPT1 IGFBP3 KIF5B PPA2 PSMD1 RPL23 RPL23A RPL29 RPL30 RPL31 RPL32 RPL35A RPL37A RPL7 RPS20 RPS29 SLC44A2 SNRPD2 UBA52

Column: PRO-33-e5128-s007.xlsx-String_enrichment_RCTM-Unnamed_63
Genes (22): EIF4B F2 PSMF1 RBM5 RPL12 RPL14 RPL23 RPL23A RPL29 RPL30 RPL35A RPL37A RPL38 RPL9 RPS18 RPS20 RPS21 RPS25 SDC4 SF3B1 UBA52 YWHAQ

Column: PRO-33-e5128-s007.xlsx-String_enrichment_RCTM-Unnamed_64
Genes (22): CAMK2D DHX15 EIF4B HNRNPA2B1 HSPG2 NELFA PRKACA PSMB5 PSMD2 RPL10 RPL17 RPL23 RPL23A RPL29 RPL3 RPL30 RPL35A RPS13 RPS18 RPS20 RPS25 RPS8

Column: PRO-33-e5128-s007.xlsx-String_enrichment_RCTM-Unnamed_65
Genes (22): COX16 EXOSC6 HNRNPH1 MFAP2 PSMC5 PSMD4 RPL17 RPL18 RPL23 RPL23A RPL27A RPL35A RPS13 RPS14 RPS18 RPS20 RPS24 RPS25 SARNP SRP19 VEGFB WNK1

Column: PRO-33-e5128-s007.xlsx-String_enrichment_RCTM-Unnamed_66
Genes (21): CASK CLU EIF4G1 EXOSC6 G6PD GTF2F2 MBTPS1 PHYKPL PTBP1 RPL17 RPL18 RPL23 RPL30 RPL31 RPL5 RPL9 RPLP0 RPS13 RPS17 RPS18 RPS25

Column: PRO-33-e5128-s007.xlsx-String_enrichment_RCTM-Unnamed_67
Genes (21): ADD3 AGRN GTF2F1 HNRNPA1 NOP14 PCBP2 PSMA7 RPL10 RPL17 RPL28 RPL30 RPL32 RPL4 RPL9 RPLP0 RPS13 RPS20 RPS3A TLN1 TRMT112 UBA52

Column: PRO-33-e5128-s007.xlsx-String_enrichment_RCTM-Unnamed_68
Genes (20): CDK1 DHX9 EIF4B GRHPR LOXL2 NOP14 NUP43 PSMD12 RPL10 RPL18 RPL26 RPL28 RPL37A RPL7A RPL9 RPS20 RPS24 RPS25 RPSA STX4

Column: PRO-33-e5128-s007.xlsx-String_enrichment_RCTM-Unnamed_69
Genes (19): EIF3H LAMB3 PSMB10 RPL10 RPL22L1 RPL23A RPL26 RPL29 RPL32 RPL36 RPLP0 RPS13 RPS15A RPS24 RPS4X SMNDC1 SNRPD2 TUBB6 YWHAZ

Column: PRO-33-e5128-s007.xlsx-String_enrichment_RCTM-Unnamed_70
Genes (20): ACTN1 EIF4G1 RABGGTA RBM5 RBMX RPL10A RPL18 RPL22 RPL27 RPL28 RPL32 RPL35A RPL36 RPL37A RPS18 RPS24 RPS25 SHMT1 TUBB3 VCP

Column: PRO-33-e5128-s007.xlsx-String_enrichment_RCTM-Unnamed_71
Genes (21): AP2A1 BCAT2 EFEMP1 EIF2B4 EIF4G1 NUP50 PSMD12 RPL11 RPL23 RPL26 RPL27 RPL29 RPL32 RPL37A RPLP0 RPS13 RPS19 SERPINF2 SRSF11 UBA52 WARS1

Column: PRO-33-e5128-s007.xlsx-String_enrichment_RCTM-Unnamed_72
Genes (22): A2M CDC5L EIF2B3 GPI HNRNPA2B1 ITGB1 KARS1 PSMB10 PSMB9 RPL17 RPL18 RPL28 RPL29 RPL30 RPL32 RPL35A RPL36 RPL37A RPS19 RPS5 SRP54 TFRC

Column: PRO-33-e5128-s007.xlsx-String_enrichment_RCTM-Unnamed_73
Genes (22): ADI1 CD151 DNAJC3 ETF1 HNRNPH1 PPIE PPP2R1A PRMT1 PSMB5 PSMB8 RPL23 RPL26 RPL27 RPL28 RPL29 RPL35A RPL37A RPL9 RPLP0 RPS10 RPS20 RPS5

Column: PRO-33-e5128-s007.xlsx-String_enrichment_RCTM-Unnamed_74
Genes (21): ATP1B1 EIF3B GAS6 HNRNPH2 MATN3 NCBP1 POLR2H PSMF1 PTBP1 RPL10 RPL12 RPL23 RPL26 RPL28 RPL29 RPL30 RPL35A RPL36 RPS10 RPS19 RPS25

Column: PRO-33-e5128-s007.xlsx-String_enrichment_RCTM-Unnamed_75
Genes (20): CDK5 CSTF2 GLRX3 LTBP1 NUP214 PLAUR PSMB5 RPL12 RPL23 RPL26 RPL27 RPL30 RPL35A RPL36 RPS13 RPS20 RPS24 RPS5 RPS7 UPF3A

Column: PRO-33-e5128-s007.xlsx-String_enrichment_RCTM-Unnamed_76
Genes (20): EIF2B1 ENAH IARS2 ITGA6 PCBP2 PSMD4 RHOG RPL18 RPL23 RPL27 RPL30 RPL36 RPL7 RPS10 RPS19 RPS20 RPS25 RPS6 SF3A3 TCEA1

Column: PRO-33-e5128-s007.xlsx-String_enrichment_RCTM-Unnamed_77
Genes (19): ADAM9 CNOT12 EIF4G1 PPIL1 PSMA7 PSMD4 PSME1 PTPN11 RPL27 RPL30 RPL5 RPLP0 RPS13 RPS19 RPS20 RPS21 RPS25 RPS5 TPR

Column: PRO-33-e5128-s007.xlsx-String_enrichment_RCTM-Unnamed_78
Genes (20): CNOT4 DDR1 DHX9 EIF3H GNAS NNMT PTK2 RPL13A RPL28 RPL3 RPL32 RPL5 RPL7A RPS10 RPS13 RPS19 RPS20 RPS25 RPS5 SRSF3

Column: PRO-33-e5128-s007.xlsx-String_enrichment_RCTM-Unnamed_79
Genes (18): APAF1 CAPN1 EIF3H LCN2 PPA1 PRPF4 PSMA7 RPL18 RPL24 RPL26 RPL27A RPL37A RPS10 RPS13 RPS25 RPS5 SMNDC1 TUBB4B

Column: PRO-33-e5128-s007.xlsx-String_enrichment_RCTM-Unnamed_80
Genes (16): ANXA2 ATP6V1G1 NCBP1 RBMX RPL29 RPL34 RPL36 RPL7A RPLP0 RPS10 RPS13 RPS17 RPS25 SERPINH1 TRMT112 YARS1

Column: PRO-33-e5128-s007.xlsx-String_enrichment_RCTM-Unnamed_81
Genes (15): ACTB CAP1 DAG1 EIF3I EIF3L LSM2 RPL18 RPL27 RPL28 RPL35A RPS13 RPS29 RPS3A SLC31A1 SRSF11

Column: PRO-33-e5128-s007.xlsx-String_enrichment_RCTM-Unnamed_82
Genes (15): BOP1 CAPZA2 CDC5L CTSV HNRNPK PSMB9 RPL14 RPL18 RPL23 RPL26 RPLP0 RPS19 RPS4X RPSA SRC

Column: PRO-33-e5128-s007.xlsx-String_enrichment_RCTM-Unnamed_83
Genes (15): CD47 DHX16 NCAM1 PPIE PSMB8 RPL10A RPL22L1 RPL26 RPL28 RPL30 RPL36 RPLP0 RPS4X RPS5 RPS8

Column: PRO-33-e5128-s007.xlsx-String_enrichment_RCTM-Unnamed_84
Genes (16): BOP1 DCP1A EIF2S2 FURIN HNRNPH2 RPL10A RPL11 RPL22 RPL26 RPL27 RPL28 RPL36 RPS14 RPS20 SF1 TGFB2

Column: PRO-33-e5128-s007.xlsx-String_enrichment_RCTM-Unnamed_85
Genes (14): ALDH9A1 CSTF2 CWC27 EIF2S2 EIF3H FTL QSOX1 RPL11 RPL26 RPL27 RPL31 RPL36 RPS10 RPS19

Column: PRO-33-e5128-s007.xlsx-String_enrichment_RCTM-Unnamed_86
Genes (13): ATP1B1 HNRNPUL1 IARS1 PSMB9 PSMD12 RPL27 RPL36 RPS19 RPS25 RPS5 SF3A3 SLC3A2 UBA52

Column: PRO-33-e5128-s007.xlsx-String_enrichment_RCTM-Unnamed_87
Genes (13): ASPH EIF1AX PPIL1 PSMB10 PSMB8 RPL23A RPL27 RPS10 RPS13 RPS19 RPS5 SRSF2 TAGLN2

Column: PRO-33-e5128-s007.xlsx-String_enrichment_RCTM-Unnamed_88
Genes (12): ECM1 HIBCH HNRNPA3 NCBP1 PSMC2 PSME1 RPL18 RPS10 RPS19 RPS5 RPS6 SRSF3

Column: PRO-33-e5128-s007.xlsx-String_enrichment_RCTM-Unnamed_89
Genes (11): CARS1 GTF2F1 HDLBP PRPF4 RPL12 RPLP0 RPS10 RPS18 RPS5 UPF3A VPS45

Column: PRO-33-e5128-s007.xlsx-String_enrichment_RCTM-Unnamed_90
Genes (10): EIF3L NCBP1 NHLRC2 PRKAR1A PSMB5 RPL17 RPL28 RPS10 RPS6 SNU13

Column: PRO-33-e5128-s007.xlsx-String_enrichment_RCTM-Unnamed_91
Genes (10): CD58 EIF3L ELAVL1 GSPT1 LSM2 OAT PSME1 RPL13A RPL26 SLC29A1

Column: PRO-33-e5128-s007.xlsx-String_enrichment_RCTM-Unnamed_92
Genes (9): ATP6V1C1 BUD31 HNRNPK NRAS PSMD4 RPL13A RPL24 RPL36 RPL9

Column: PRO-33-e5128-s007.xlsx-String_enrichment_RCTM-Unnamed_93
Genes (9): DHX16 FLNA LARS1 MB PSMC6 RBM17 RPL24 RPL27 RPL5

Column: PRO-33-e5128-s007.xlsx-String_enrichment_RCTM-Unnamed_94
Genes (8): EFTUD2 GNAI3 GOT1 NEDD4L RPL10 RPL34 RPS19 SF1

Column: PRO-33-e5128-s007.xlsx-String_enrichment_RCTM-Unnamed_95
Genes (9): AIMP1 CWC27 GNAS HNRNPF PSMA7 RPS24 RPS29 RPS5 TF

Column: PRO-33-e5128-s007.xlsx-String_enrichment_RCTM-Unnamed_96
Genes (9): CTH METTL14 PSMA1 PTPN1 RPL14 RPS10 RPS29 SLC39A10 SNRPE

Column: PRO-33-e5128-s007.xlsx-String_enrichment_RCTM-Unnamed_97
Genes (9): EIF3L EIF4G1 HNRNPUL1 LSM5 RPL14 RPL7A RPS8 SDC4 UBA52

Column: PRO-33-e5128-s007.xlsx-String_enrichment_RCTM-Unnamed_98
Genes (8): PLAU PSMC2 RPL32 RPS14 RPS4X RPS8 SNRPB SRSF2

Column: PRO-33-e5128-s007.xlsx-String_enrichment_RCTM-Unnamed_99
Genes (8): ATP2B1 CAP1 HNRNPA3 POLR2H RPL10A RPL31 RPL37A RPS14

Column: PRO-33-e5128-s007.xlsx-String_enrichment_RCTM-Unnamed_100
Genes (8): DDX46 GTF2F1 HDAC1 PSMC6 RPL11 RPL29 RPL31 UBA52

Column: PRO-33-e5128-s007.xlsx-String_enrichment_RCTM-Unnamed_101
Genes (8): ALYREF PSMA1 PSMB9 RAE1 RPL23A RPL35A SRC TARS1

Column: PRO-33-e5128-s007.xlsx-String_enrichment_RCTM-Unnamed_102
Genes (8): KIF4A LSM6 PSMB8 PSMC2 RPL23 SLC2A1 SNU13 UBA52

Column: PRO-33-e5128-s007.xlsx-String_enrichment_RCTM-Unnamed_103
Genes (8): EIF4B ELAVL1 HSPA8 IARS1 MAGED2 PSMD9 RPS18 SLIT2

Column: PRO-33-e5128-s007.xlsx-String_enrichment_RCTM-Unnamed_104
Genes (8): BUD31 CAND1 HABP4 PSAT1 PUF60 RPL17 RPL23A RPL30

Column: PRO-33-e5128-s007.xlsx-String_enrichment_RCTM-Unnamed_105
Genes (8): CHERP GSPT1 KIF3B RBM17 RPS18 RPS20 SLC1A5 SRM

Column: PRO-33-e5128-s007.xlsx-String_enrichment_RCTM-Unnamed_106
Genes (8): APBB1IP ATP1A1 EFTUD2 EIF2B4 HNRNPC RPL9 RPS25 SLC3A2

Column: PRO-33-e5128-s007.xlsx-String_enrichment_RCTM-Unnamed_107
Genes (8): HNRNPF LDLR PDHA1 PSMC6 RPL17 RPS13 SLC3A2 SRSF5

Column: PRO-33-e5128-s007.xlsx-String_enrichment_RCTM-Unnamed_108
Genes (8): APOC1 GSPT1 PRPF8 PSMD9 RPL10 RPS6 SNRPE TUBB2A

Column: PRO-33-e5128-s007.xlsx-String_enrichment_RCTM-Unnamed_109
Genes (8): AK3 DAG1 DDX42 HMOX2 LSM5 PSME1 RPL9 RPS24

Column: PRO-33-e5128-s007.xlsx-String_enrichment_RCTM-Unnamed_110
Genes (8): CLTC LARS2 LSM4 PRKAR1A PSMA1 RPL13A RPL18 SNRPB

Column: PRO-33-e5128-s007.xlsx-String_enrichment_RCTM-Unnamed_111
Genes (8): EIF4G1 LSR POLR2H PRCP RPL10 RPL24 RPLP0 SNRNP70

Column: PRO-33-e5128-s007.xlsx-String_enrichment_RCTM-Unnamed_112
Genes (8): CWC15 DDX46 LARS1 PROS1 PSMC3 RPL28 RPL32 RPS24

Column: PRO-33-e5128-s007.xlsx-String_enrichment_RCTM-Unnamed_113
Genes (8): ACTN1 ALYREF EIF2B1 GNB1 NCK1 RPL26 RPL34 SRRT

Column: PRO-33-e5128-s007.xlsx-String_enrichment_RCTM-Unnamed_114
Genes (7): AIMP1 AP2B1 CLASP2 EIF4G1 LSM6 PSAP RPL36

Column: PRO-33-e5128-s007.xlsx-String_enrichment_RCTM-Unnamed_115
Genes (7): ALDOA FURIN HSPA8 PSPH RPL27 RPL32 RPL37A

Column: PRO-33-e5128-s007.xlsx-String_enrichment_RCTM-Unnamed_116
Genes (7): MRPL47 PSMB3 PUF60 RPL29 RPS19 RPS29 YWHAZ

Column: PRO-33-e5128-s007.xlsx-String_enrichment_RCTM-Unnamed_117
Genes (6): CHERP ITGB1 RPL14 RPL35A RPL37A RPS5

Column: PRO-33-e5128-s007.xlsx-String_enrichment_RCTM-Unnamed_118
Genes (6): NUP153 PSMC3 RPL23 RPL29 RPS8 SERPINB8

Column: PRO-33-e5128-s007.xlsx-String_enrichment_RCTM-Unnamed_119
Genes (6): HNRNPC KIF2A MPST RPL35A RPS10 SLIT2

Column: PRO-33-e5128-s007.xlsx-String_enrichment_RCTM-Unnamed_120
Genes (6): ABL2 FAH PSMB3 RPL23 SRSF5 TF

Column: PRO-33-e5128-s007.xlsx-String_enrichment_RCTM-Unnamed_121
Genes (5): ITGA6 PRPF8 RPL30 SMS SRP19

Column: PRO-33-e5128-s007.xlsx-String_enrichment_RCTM-Unnamed_122
Genes (5): BCAR1 DDX42 HARS1 RPS14 RPS20

Column: PRO-33-e5128-s007.xlsx-String_enrichment_RCTM-Unnamed_123
Genes (5): IGF2 LSM4 RPL30 RPL31 RPS25

Column: PRO-33-e5128-s007.xlsx-String_enrichment_RCTM-Unnamed_124
Genes (5): ALDH7A1 ATP2B1 NUP62 RPS13 RPS20

Column: PRO-33-e5128-s007.xlsx-String_enrichment_RCTM-Unnamed_125
Genes (5): CHID1 EIF3H PSMD9 SNRNP70 UBA52

Column: PRO-33-e5128-s007.xlsx-String_enrichment_RCTM-Unnamed_126
Genes (5): CWC15 DAG1 KLC2 RPL23A RPS25

Column: PRO-33-e5128-s007.xlsx-String_enrichment_RCTM-Unnamed_127
Genes (5): CAPZB PSMC2 RPL18 RPS13 SRRT
